Source: Rummagene, which extracts columns of genes from supplementary tables. Genes are given as human symbols even where the study used another organism, and not in the table's order.

Genes (76): APP ARRDC3 ATF1 BAX BIRC6 BLTP2 BUB1B CAMSAP1 CCDC66 CCT5 CDK12 CDR2 CEP55 CIAO1 COL15A1 COL7A1 CPNE1 DGKD DMAP1 DPH5 DYNLRB1 ECT2 EIF4G3 ELOB FKTN GCN1 GOLGA3 HADHB HECTD4 HINT2 HP1BP3 HS2ST1 KYAT1 MAGI3 MAPK12 MAPK1IP1L MED17 MFAP2 MYG1 NADSYN1 NDUFS1 NKTR OXA1L PHF2 PLEKHA6 POLG PPHLN1 PRPF38A PSAP PTEN PXMP2 RARS2 RNF220 RPL27A S100A4 SLC3A2 SNAPC4 SUDS3 TLE5 TMEM126B TMEM59 TTF2 TTI1 UBA52 UBAP2 UBAP2L USP22 USP48 WDR11 WIPF1 ZBED11 ZMIZ2 ZNF3 ZNF41 ZNF598 ZNF629
Column: pnas.2216712119.sd02.xlsx-Sheet1-Dataset_S2_Cryptic_3_splice_sites_misregulated_upon_DHX15_knockdown
Caption: Dataset S02 (XLSX)  Click here for additional data file

Genes (23): ACTA2 ACTG1 AKAP8L ANKHD1 ATP5F1A DHX15 DHX16 EEF2 EFHB GYS1 GYS2 H1-2 HSPA1L HSPA8 HSPD1 IMMT KPNB1 NKRF NUP93 PYGB PYGL SBSN UBA52
Column: pnas.2216712119.sd01.xlsx-Sheet1-Unnamed_1
Caption: Dataset S01 (XLSX)  Click here for additional data file

Paper: PMC9894173
